Gene lists read by software from the paper's tables and supplementary files (Rummagene). Names were converted to human gene symbols, whatever the organism studied; row order is not kept.

Genes (46): ABCA1 AHI1 ANK3 CACNA1C CDH10 CDH9 CHD7 CHD8 CLCN6 CNTN4 CNTNAP2 DHCR7 DLGAP2 DYRK1A FMR1 FOXP1 GRIN2B HOXA1 HTR3A HUWE1 KATNAL2 LAMC3 MECP2 NF1 NLGN3 NLGN4X NRXN1 NTNG1 PHF8 PTCHD1 PTEN RELN RIPK2 SCN1A SCN2A SHANK2 SHANK3 SLC6A8 SLIT3 SYNGAP1 TBL1XR1 TBR1 TMLHE TSC1 TSC2 UNC13B
Column: ANS0972-7531-21-69.nxml--Gene
Caption: Disease genes and genetic disorders reported in individual with ASDNTNG1CLCN6NRXN1TBR1SCN2ASCN1ACNTN4FOXP1TBL1XR1CDH10CDH9SLIT3SYNGAP1AHI1HOXA1RELNCNTNAP2DLGAP2CHD7RIPK2UNC13BABCA1LAMC3TSC1ANK3PTENDHCR7SHANK2HTR3AGRIN2BCACNA1CCHD8TSC2NF1KATNAL2DYRK1ASHANK3PTCHD1NLGN4PHF8HUWE1NLGN3FMR1MECP2SLC6A8TMLHE

Paper: PMC4117155
